Paper: PMC4277243
Source: Rummagene, which extracts columns of genes from supplementary tables. Genes are given as human symbols even where the study used another organism, and not in the table's order.

Column: ijo-46-02-0531.nxml--Unnamed_0; ijo-46-02-0531.pdf-2-Unnamed_0
Caption: MARCKS, TRIM33, WASF3, CRKL, WAPAL and NTRK2 were predicted as candidate targets of miR-429 (**Table I**)  The candidate targets of miR-429, which were verified to play a vital role in the development of certain cancer, were predicted in six algorithmsZEB1ZEB2WIPF1MARCKSTRIM33WASF3CRKLWAPALNTRK2
Genes (9): CRKL, MARCKS, NTRK2, TRIM33, WAPL, WASF3, WIPF1, ZEB1, ZEB2
